Source: Rummagene, which extracts columns of genes from supplementary tables. Genes are given as human symbols even where the study used another organism, and not in the table's order.

Genes (18): ANPEP, CD14, CD19, CD2, CD22, CD24, CD4, CD5, CD6, CD7, CD8A, CD9, CR2, FCER2, FCGR3B, FUT4, ITGB2, MME
Column: v1.xml-Table_3-Subject_ID

Paper: PMC13035409
